Paper: PMC10888442
Gene lists read by software from the paper's tables and supplementary files (Rummagene). Names were converted to human gene symbols, whatever the organism studied; row order is not kept.

Column: cimb-46-00100.nxml-Table_1-Primers
Genes (10): ATG2A, CCL1, CSF3, GAPDH, GBP5, IFNB1, IL15, IL16, IL23A, ISG15
